Paper: PMC8343000
Gene lists read by software from the paper's tables and supplementary files (Rummagene). Names were converted to human gene symbols, whatever the organism studied; row order is not kept.

Column: Table_1.docx-0-Gene
Caption: 2−ΔΔCt method. A P value <0.05 was considered significant. Primer sequences are summarized in **Table S1**  Click here for additional data file
Genes (7): CCL19, CD19, CD3D, CD3G, CXCL9, MS4A1, TCL1A
